Paper: PMC8058711
Source: Rummagene, which extracts columns of genes from supplementary tables. Genes are given as human symbols even where the study used another organism, and not in the table's order.

Column: thnov11p5831s3.xls-Kegg_up-KEGG_RIBOSOME
Caption: Supplementary table S2  Click here for additional data file
Genes (84): FAU MRPL13 RPL10 RPL10A RPL11 RPL12 RPL13 RPL13A RPL14 RPL15 RPL17 RPL18 RPL18A RPL19 RPL21 RPL22 RPL22L1 RPL23 RPL23A RPL24 RPL26 RPL26L1 RPL27 RPL27A RPL28 RPL29 RPL3 RPL30 RPL31 RPL32 RPL34 RPL35 RPL35A RPL36 RPL36A RPL36AL RPL37 RPL37A RPL38 RPL39 RPL3L RPL4 RPL41 RPL5 RPL7 RPL7A RPL8 RPL9 RPLP0 RPLP1 RPLP2 RPS10 RPS11 RPS12 RPS13 RPS15 RPS15A RPS16 RPS17 RPS18 RPS19 RPS2 RPS20 RPS21 RPS23 RPS24 RPS25 RPS26 RPS27 RPS27A RPS27L RPS28 RPS29 RPS3 RPS3A RPS4X RPS5 RPS6 RPS7 RPS8 RPS9 RPSA RSL24D1 UBA52

Column: thnov11p5831s3.xls-Kegg_up-KEGG_SPLICEOSOME
Caption: Supplementary table S2  Click here for additional data file
Genes (126): ACIN1 ALYREF AQR BCAS2 BUD31 CCDC12 CDC40 CDC5L CHERP CRNKL1 CTNNBL1 CWC15 DDX23 DDX39B DDX42 DDX46 DDX5 DHX15 DHX16 DHX38 DHX8 EFTUD2 EIF4A3 HNRNPA1 HNRNPA1L2 HNRNPA3 HNRNPC HNRNPK HNRNPM HNRNPU HSPA1A HSPA1B HSPA1L HSPA2 HSPA6 HSPA8 ISY1 LSM2 LSM3 LSM4 LSM5 LSM6 LSM7 LSM8 MAGOH MAGOHB NCBP1 NCBP2 PCBP1 PHF5A PLRG1 PPIE PPIH PPIL1 PQBP1 PRPF18 PRPF19 PRPF3 PRPF31 PRPF38A PRPF38B PRPF4 PRPF40A PRPF40B PRPF6 PRPF8 PUF60 RBM17 RBM22 RBM25 RBM8A RBMX SART1 SF3A1 SF3A2 SF3A3 SF3B1 SF3B2 SF3B3 SF3B4 SF3B5 SF3B6 SLU7 SMNDC1 SNRNP200 SNRNP27 SNRNP40 SNRNP70 SNRPA SNRPA1 SNRPB SNRPB2 SNRPC SNRPD1 SNRPD2 SNRPD3 SNRPE SNRPF SNRPG SNU13 SNW1 SRSF1 SRSF10 SRSF2 SRSF3 SRSF4 SRSF5 SRSF6 SRSF7 SRSF8 SRSF9 SYF2 TCERG1 THOC1 THOC2 THOC3 TRA2A TRA2B TXNL4A U2AF1 U2AF2 U2SURP USP39 WBP11 XAB2 ZMAT2

Column: thnov11p5831s3.xls-Kegg_up-KEGG_ACUTE_MYELOID_LEUKEMIA
Caption: Supplementary table S2  Click here for additional data file
Genes (55): AKT1 AKT2 AKT3 ARAF BAD BRAF CCNA1 CCND1 CEBPA CHUK EIF4EBP1 FLT3 GRB2 HRAS IKBKB IKBKG JUP KIT KRAS MAP2K1 MAP2K2 MAPK1 MAPK3 MTOR MYC NFKB1 NRAS PIK3CA PIK3CB PIK3CD PIK3CG PIK3R1 PIK3R2 PIK3R3 PIK3R5 PIM1 PIM2 PML PPARD RAF1 RARA RELA RPS6KB1 RPS6KB2 RUNX1 SOS1 SOS2 SPI1 STAT3 STAT5A STAT5B TCF7 TCF7L1 TCF7L2 ZBTB16

Column: thnov11p5831s3.xls-Kegg_up-KEGG_UBIQUITIN_MEDIATED_PROTEOLYSIS
Caption: Supplementary table S2  Click here for additional data file
Genes (123): ANAPC1 ANAPC10 ANAPC11 ANAPC13 ANAPC2 ANAPC4 ANAPC5 ANAPC7 BIRC2 BIRC3 BIRC6 BRCA1 BTRC CBL CBLB CDC16 CDC20 CDC23 CDC26 CDC27 CDC34 CUL1 CUL2 CUL3 CUL4A CUL4B CUL5 CUL7 DDB1 DDB2 DET1 ERCC8 FANCL FBXO2 FBXO4 FBXW11 FBXW7 FBXW8 FZR1 HERC1 HERC2 HERC3 HERC4 HUWE1 ITCH KEAP1 KLHL13 KLHL9 MAP3K1 MDM2 MGRN1 MID1 NEDD4 NEDD4L PIAS1 PIAS2 PIAS3 PIAS4 PML PPIL2 PRPF19 RBX1 RCHY1 RHOBTB2 RNF7 SAE1 SIAH1 SKP1 SKP2 SMURF1 SMURF2 SOCS1 SOCS3 STUB1 SYVN1 TRAF6 TRIM37 TRIP12 UBA1 UBA2 UBA3 UBA6 UBA7 UBE2A UBE2B UBE2C UBE2D1 UBE2D2 UBE2D3 UBE2D4 UBE2E1 UBE2E2 UBE2E3 UBE2F UBE2G1 UBE2G2 UBE2H UBE2I UBE2J1 UBE2J2 UBE2K UBE2L3 UBE2L6 UBE2M UBE2N UBE2O UBE2Q1 UBE2Q2 UBE2R2 UBE2S UBE2W UBE2Z UBE3A UBE3B UBE3C UBE4A UBE4B UBOX5 UBR5 VHL WWP1 WWP2 XIAP

Column: thnov11p5831s3.xls-Kegg_down-KEGG_DRUG_METABOLISM
Caption: Supplementary table S2  Click here for additional data file
Genes (34): ADH5 ALDH1A3 ALDH3A1 ALDH3B1 CYP1A2 CYP2A7 CYP2C9 CYP2D6 CYP2E1 CYP3A4 CYP3A43 CYP3A5 FMO4 FMO5 GSTA4 GSTK1 GSTM1 GSTM2 GSTM3 GSTM4 GSTM5 GSTO1 GSTO2 GSTP1 GSTZ1 MGST1 MGST2 MGST3 UGT1A1 UGT1A6 UGT2A3 UGT2B11 UGT2B28 UGT2B7

Column: thnov11p5831s3.xls-Kegg_down-KEGG_LINOLEIC_ACID_METABOLISM
Caption: Supplementary table S2  Click here for additional data file
Genes (15): ALOX15 CYP1A2 CYP2C9 CYP2E1 CYP3A4 CYP3A43 CYP3A5 JMJD7-PLA2G4B PLA2G12A PLA2G12B PLA2G2C PLA2G2F PLA2G4A PLA2G4B PLA2G6

Column: thnov11p5831s3.xls-Kegg_down-KEGG_HISTIDINE_METABOLISM
Caption: Supplementary table S2  Click here for additional data file
Genes (21): ACY3 ALDH1A3 ALDH1B1 ALDH2 ALDH3A1 ALDH3A2 ALDH3B1 ALDH9A1 AMDHD1 AOC1 ASPA FTCD HAL HDC HEMK1 LCMT1 LCMT2 METTL2B METTL6 TRMT11 UROC1

Column: thnov11p5831s3.xls-Kegg_down-KEGG_HEMATOPOIETIC_CELL_LINEAGE
Caption: Supplementary table S2  Click here for additional data file
Genes (57): ANPEP CD14 CD19 CD1B CD1D CD33 CD36 CD37 CD38 CD3D CD3E CD4 CD44 CD55 CD59 CD8A CD9 CR1 CR2 CSF1 CSF1R CSF2RA CSF3 CSF3R EPO EPOR FCGR1A FLT3 FLT3LG GP1BA GP1BB HLA-DRB1 IL11 IL11RA IL1A IL1B IL3RA IL4R IL5 IL5RA IL6 IL6R IL9R ITGA1 ITGA2 ITGA2B ITGA3 ITGA4 ITGA5 ITGA6 ITGAM ITGB3 KIT KITLG TFRC THPO TNF

Column: thnov11p5831s3.xls-Kegg_down-KEGG_TGF_BETA_SIGNALING_PATHWAY
Caption: Supplementary table S2  Click here for additional data file
Genes (69): ACVR1 ACVR2A ACVR2B ACVRL1 AMH BMP2 BMP6 BMP7 BMP8A BMP8B BMPR1A BMPR2 CHRD CREBBP CUL1 E2F4 E2F5 EP300 FST GDF5 ID1 ID2 ID3 INHBA INHBB INHBC INHBE LEFTY1 MAPK1 MAPK3 MYC NODAL NOG PPP2CA PPP2CB PPP2R1A PPP2R1B RBL1 RBL2 RBX1 RHOA ROCK1 ROCK2 RPS6KB1 RPS6KB2 SKP1 SMAD2 SMAD3 SMAD4 SMAD5 SMAD6 SMAD7 SMAD9 SMURF1 SMURF2 SP1 TFDP1 TGFB1 TGFB2 TGFB3 TGFBR1 TGFBR2 THBS1 THBS2 THBS3 THBS4 TNF ZFYVE16 ZFYVE9

Column: thnov11p5831s7.xls-Down-Symbol
Caption: Supplementary table S6  Click here for additional data file
Genes (13): CEBPA CEP78 CFAP298 HIBADH MYC MZF1 RANBP6 S100PBP TXLNA ZFP62 ZNF320 ZNF445 ZNF605

Column: thnov11p5831s7.xls-Up-Symbol
Caption: Supplementary table S6  Click here for additional data file
Genes (11): ASB2 HLA-F KCNG1 PPARD RAB17 RARA RHBDF2 SLC11A1 SLCO4A1 SLFN5 TBC1D9B

Column: thnov11p5831s4.xls-HALLMARK_G2M_CHECKPOINT-HALLMARK_MYC_TARGETS_V1
Caption: Supplementary table S3  Click here for additional data file
Genes (199): ABCE1 ACP1 AIMP2 AP3S1 APEX1 BUB3 C1QBP CAD CANX CBX3 CCNA2 CCT2 CCT3 CCT4 CCT5 CCT7 CDC20 CDC45 CDK2 CDK4 CLNS1A CNBP COPS5 COX5A CSTF2 CTPS1 CUL1 CYC1 DDX18 DDX21 DEK DHX15 DUT EEF1B2 EIF1AX EIF2S1 EIF2S2 EIF3B EIF3D EIF3J EIF4A1 EIF4E EIF4G2 EIF4H EPRS1 ERH ETF1 EXOSC7 FAM120A FBL G3BP1 GLO1 GNL3 GOT2 GSPT1 H2AZ1 HDAC2 HDDC2 HDGF HNRNPA1 HNRNPA2B1 HNRNPA3 HNRNPC HNRNPD HNRNPR HNRNPU HPRT1 HSP90AB1 HSPD1 HSPE1 IARS1 IFRD1 ILF2 IMPDH2 KARS1 KPNA2 KPNB1 LDHA LSM2 LSM7 MAD2L1 MCM2 MCM4 MCM5 MCM6 MCM7 MRPL23 MRPL9 MRPS18B MYC NAP1L1 NCBP1 NCBP2 NDUFAB1 NHP2 NME1 NOLC1 NOP16 NOP56 NPM1 ODC1 ORC2 PA2G4 PABPC1 PABPC4 PCBP1 PCNA PGK1 PHB1 PHB2 POLD2 POLE3 PPIA PPM1G PRDX3 PRDX4 PRPF31 PRPS2 PSMA1 PSMA2 PSMA4 PSMA6 PSMA7 PSMB2 PSMB3 PSMC4 PSMC6 PSMD1 PSMD14 PSMD3 PSMD7 PSMD8 PTGES3 PWP1 RACK1 RAD23B RAN RANBP1 RFC4 RNPS1 RPL14 RPL18 RPL22 RPL34 RPLP0 RPS10 RPS2 RPS3 RPS5 RPS6 RRM1 RRP9 RSL1D1 RUVBL2 SERBP1 SET SF3A1 SF3B3 SLC25A3 SMARCC1 SNRPA SNRPA1 SNRPB2 SNRPD1 SNRPD2 SNRPD3 SNRPG SRM SRPK1 SRSF1 SRSF2 SRSF3 SRSF7 SSB SSBP1 STARD7 SYNCRIP TARDBP TCP1 TFDP1 TOMM70 TRA2B TRIM28 TUFM TXNL4A TYMS U2AF1 UBA2 UBE2E1 UBE2L3 USP1 VBP1 VDAC1 VDAC3 XPO1 XPOT XRCC6 YWHAE YWHAQ

Column: thnov11p5831s4.xls-HALLMARK_G2M_CHECKPOINT-HALLMARK_G2M_CHECKPOINT
Caption: Supplementary table S3  Click here for additional data file
Genes (189): ABL1 AMD1 ARID4A ATF5 ATRX AURKA AURKB BARD1 BCL3 BIRC5 BRCA2 BUB1 BUB3 CASP8AP2 CBX1 CCNA2 CCNB2 CCND1 CCNF CCNT1 CDC20 CDC25A CDC25B CDC27 CDC45 CDC6 CDC7 CDK1 CDK4 CDKN1B CDKN2C CDKN3 CENPA CENPE CENPF CHAF1A CHEK1 CHMP1A CKS1B CKS2 CTCF CUL1 CUL3 CUL4A CUL5 DBF4 DDX39A DKC1 DR1 DTYMK E2F1 E2F2 E2F3 E2F4 EGF ESPL1 EWSR1 EXO1 EZH2 FANCC FBXO5 FOXN3 G3BP1 GINS2 GSPT1 H2AX H2AZ1 H2AZ2 H2BC12 HIF1A HIRA HMGA1 HMGB3 HMGN2 HMMR HNRNPD HNRNPU HOXC10 HSPA8 HUS1 ILF3 INCENP KATNA1 KIF11 KIF15 KIF20B KIF22 KIF2C KIF4A KIF5B KMT5A KPNA2 KPNB1 LBR LIG3 LMNB1 MAD2L1 MAPK14 MCM2 MCM3 MCM5 MCM6 MEIS1 MEIS2 MKI67 MNAT1 MT2A MTF2 MYBL2 MYC NASP NDC80 NEK2 NOLC1 NOTCH2 NUCLEOLIN NUMA1 NUP50 NUP98 NUSAP1 ODC1 ODF2 ORC5 ORC6 PAFAH1B1 PBK PDS5B PLK1 PLK4 PML POLA2 POLE POLQ PRC1 PRIM2 PRMT5 PRP4K PTTG1 PURA RACGAP1 RAD21 RAD23B RAD54L RASAL2 RBL1 RBM14 RPA2 RPS6KA5 SAP30 SFPQ SLC12A2 SLC38A1 SLC7A1 SLC7A5 SMAD3 SMARCC1 SMC1A SMC2 SMC4 SNRPD1 SQLE SRSF1 SRSF10 SRSF2 STAG1 STIL STMN1 SUV39H1 SYNCRIP TACC3 TFDP1 TGFB1 TLE3 TMPO TNPO2 TOP1 TOP2A TPX2 TRA2B TRAIP TROAP TTK UBE2C UBE2S UCK2 UPF1 WRN XPO1 YTHDC1

Column: thnov11p5831s4.xls-HALLMARK_G2M_CHECKPOINT-HALLMARK_E2F_TARGETS
Caption: Supplementary table S3  Click here for additional data file
Genes (197): AK2 ANP32E ASF1A ASF1B ATAD2 AURKA AURKB BARD1 BIRC5 BRCA1 BRCA2 BRMS1L BUB1B CBX5 CCNB2 CCNE1 CCP110 CDC20 CDC25A CDC25B CDCA3 CDCA8 CDK1 CDK4 CDKN1A CDKN1B CDKN2C CDKN3 CENPE CENPM CHEK1 CHEK2 CIT CKS1B CKS2 CNOT9 CSE1L CTCF CTPS1 DCK DCLRE1B DCTPP1 DDX39A DEK DEPDC1 DIAPH3 DLGAP5 DNMT1 DONSON DSCC1 DUT E2F8 EED EIF2S1 ESPL1 EXOSC8 EZH2 FASTKD4 GINS1 GINS3 GINS4 GSPT1 H2AX H2AZ1 HELLS HMGA1 HMGB2 HMGB3 HMMR HNRNPD HUS1 ILF3 ING3 IPO7 KIF18B KIF22 KIF2C KIF4A KPNA2 LBR LIG1 LMNB1 LUC7L3 LYAR MAD2L1 MCM2 MCM3 MCM4 MCM5 MCM6 MCM7 MELK MKI67 MLH1 MMS22L MSH2 MTHFD2 MXD3 MYBL2 MYC NAA38 NAP1L1 NASP NBN NCAPD2 NME1 NOLC1 NOP56 NUDT21 NUP107 NUP153 NUP205 ORC2 ORC6 PA2G4 PAICS PAN2 PCNA PDS5B PHF5A PLK1 PLK4 PMS2 PNN POLA2 POLD1 POLD2 POLD3 POLE POLE4 POP7 PPM1D PPP1R8 PRDX4 PRIM2 PRKDC PRPS1 PSIP1 PSMC3IP PTTG1 RACGAP1 RAD1 RAD21 RAD50 RAD51AP1 RAD51C RAN RANBP1 RBBP7 RFC1 RFC2 RFC3 RNASEH2A RPA1 RPA2 RPA3 RRM2 SHMT1 SLBP SMC1A SMC3 SMC4 SMC6 SNRPB SPAG5 SPC24 SPC25 SRSF1 SRSF2 SSRP1 STAG1 STMN1 SUV39H1 SYNCRIP TACC3 TCF19 TFRC TIMELESS TIPIN TK1 TMPO TOP2A TP53 TRA2B TRIP13 TUBB TUBG1 UBE2S UBE2T UBR7 UNG USP1 WDR90 WEE1 XPO1 XRCC6 ZW10

Column: thnov11p5831s4.xls-HALLMARK_G2M_CHECKPOINT-HALLMARK_MYC_TARGETS_V2
Caption: Supplementary table S3  Click here for additional data file
Genes (58): AIMP2 BYSL CBX3 CDK4 DCTPP1 DDX18 DUSP2 EXOSC5 FARSA FASTKD4 GNL3 GRWD1 HK2 HSPD1 HSPE1 IMP4 IPO4 LAS1L MAP3K6 MCM4 MCM5 MPHOSPH10 MRTO4 MYBBP1A MYC NDUFAF4 NIP7 NOC4L NOLC1 NOP16 NOP2 NOP56 NPM1 PA2G4 PES1 PHB1 PLK1 PLK4 PPAN PPRC1 PRMT3 PUS1 RABEPK RCL1 RRP12 RRP9 SLC19A1 SLC29A2 SORD SRM SUPV3L1 TCOF1 TFB2M TMEM97 UNG UTP20 WDR43 WDR74

Column: thnov11p5831s4.xls-HALLMARK_G2M_CHECKPOINT-HALLMARK_MTORC1_SIGNALING
Caption: Supplementary table S3  Click here for additional data file
Genes (194): ABCF2 ACACA ACLY ACSL3 ACTR2 ACTR3 ADD3 ADIPOR2 AK4 ALDOA ARPC5L ASNS ATP2A2 ATP6V1D AURKA BCAT1 BHLHE40 BTG2 BUB1 CACYBP CALR CANX CCNF CCNG1 CCT6A CD9 CDC25A CDKN1A CFP COPS5 CORO1A CTH CTSC CXCR4 CYB5B CYP51A1 DAPP1 DDIT3 DDIT4 DDX39A DHCR24 DHCR7 DHFR EBP EDEM1 EEF1E1 EIF2S2 ELOVL5 ELOVL6 ENO1 EPRS1 ERO1A ETF1 FADS1 FADS2 FDXR FGL2 FKBP2 G6PD GAPDH GBE1 GCLC GGA2 GLA GLRX GMPS GOT1 GPI GSK3B GSR GTF2H1 HK2 HMBS HMGCR HMGCS1 HPRT1 HSP90B1 HSPA4 HSPA5 HSPA9 HSPD1 HSPE1 IDH1 IDI1 IFI30 IFRD1 IMMT INSIG1 ITGB2 LDHA LDLR LGMN LTA4H M6PR MAP2K3 MCM2 MCM4 ME1 MLLT11 MTHFD2 MTHFD2L NAMPT NFIL3 NFKBIB NFYC NHERF1 NIBAN1 NMT1 NUFIP1 NUP205 P4HA1 PDAP1 PDK1 PFKL PGK1 PGM1 PHGDH PIK3R3 PITPNB PLK1 PNO1 PNP POLR3G PPA1 PPIA PPP1R15A PRDX1 PSAT1 PSMA3 PSMA4 PSMB5 PSMC2 PSMC4 PSMC6 PSMD12 PSMD13 PSMD14 PSME3 PSMG1 PSPH QDPR RAB1A RDH11 RIT1 RPA1 RPN1 RRM2 RRP9 SC5D SCD SDF2L1 SEC11A SERP1 SERPINH1 SHMT2 SKAP2 SLA SLC1A4 SLC1A5 SLC2A1 SLC2A3 SLC37A4 SLC6A6 SLC7A11 SLC7A5 SORD SQLE SQSTM1 SRD5A1 SSR1 STARD4 STC1 STIP1 SYTL2 TBK1 TCEA1 TFRC TM7SF2 TMEM97 TOMM40 TPI1 TRIB3 TUBA4A TUBG1 TXNRD1 UBE2D3 UCHL5 UFM1 UNG USO1 VLDLR WARS1 XBP1 YKT6

Column: thnov11p5831s5.xls-Sheet1-SsD_vs_MYC_TARGET_V1
Caption: Supplementary table S4  Click here for additional data file
Genes (83): ACP1 AIMP2 APEX1 CCT7 CDK4 CLNS1A CNBP COPS5 COX5A CYC1 DUT EEF1B2 EIF2S2 EIF3B EIF3D EIF4A1 ERH EXOSC7 FBL H2AZ1 HNRNPA1 ILF2 IMPDH2 LDHA LSM2 LSM7 MAD2L1 MCM5 MRPL23 MRPL9 MRPS18B NAP1L1 NHP2 NME1 NPM1 PCBP1 PCNA PGK1 PHB1 PHB2 POLD2 PPIA PPM1G PRPF31 PSMA1 PSMA2 PSMA4 PSMA6 PSMA7 PSMB3 PSMD8 RACK1 RAN RANBP1 RFC4 RPL14 RPL18 RPL22 RPL34 RPLP0 RPS10 RPS2 RPS3 RPS5 RPS6 RRP9 RUVBL2 SLC25A3 SNRPA SNRPA1 SNRPB2 SNRPD2 SNRPG SRM SRSF7 SSBP1 TRIM28 TUFM TXNL4A U2AF1 UBE2L3 VDAC3 YWHAE

Column: thnov11p5831s5.xls-Sheet1-SsD_vs_E2F_TARGET
Caption: Supplementary table S4  Click here for additional data file
Genes (46): BIRC5 CCNB2 CDC25B CDK4 CDKN1A CDKN1B CDKN2C CENPM CKS2 DCTPP1 DDX39A DUT EXOSC8 FASTKD4 H2AX H2AZ1 HMGA1 HMGB2 KIF22 LUC7L3 MAD2L1 MCM5 MXD3 MYBL2 NAA38 NAP1L1 NME1 PCNA PLK1 POLD1 POLD2 POLE4 POP7 PTTG1 RAD51C RAN RANBP1 RFC2 RNASEH2A SNRPB SPC24 SSRP1 STMN1 TACC3 TK1 UBE2S

Column: thnov11p5831s5.xls-Sheet1-SsD_vs_MYC_TARGET_v2
Caption: Supplementary table S4  Click here for additional data file
Genes (23): AIMP2 CDK4 DCTPP1 DUSP2 EXOSC5 FARSA FASTKD4 GRWD1 MAP3K6 MCM5 MRTO4 NOC4L NPM1 PES1 PHB1 PLK1 PPAN PUS1 RRP9 SLC19A1 SRM TMEM97 WDR74

Column: thnov11p5831s5.xls-Sheet1-SsD_vs_G2M_CHECKPOINT
Caption: Supplementary table S4  Click here for additional data file
Genes (38): ATF5 BIRC5 CCNB2 CCNF CDC25B CDK4 CDKN1B CDKN2C CENPA CHMP1A CKS2 DDX39A DTYMK E2F1 EWSR1 GINS2 H2AX H2AZ1 H2AZ2 HMGA1 HMGN2 HOXC10 KIF22 MAD2L1 MCM5 MT2A MYBL2 PBK PLK1 PML PTTG1 SAP30 SLC7A5 STMN1 TACC3 TGFB1 TROAP UBE2S
